Paper: PMC7086538
Source: Rummagene, which extracts columns of genes from supplementary tables. Genes are given as human symbols even where the study used another organism, and not in the table's order.

Column: 10875_2019_731_MOESM1_ESM.xlsx-Sheet1-gene
Caption: (XLSX 33 kb)
Genes (165): SEMA3B, DVL2, NUBP2, PATJ, SIPA1, RLF, ALDH7A1, AQP3, PC, ANKRD63, IFT122, PGGHG, SH2D4A, OAZ3, SDAD1, GRM3, COL6A3, RERE, ABCA13, POU4F1, PLCG2, ZNF578, LILRB2, HSPG2, PRDM4, GAL3ST2, ORM1, F12, SH2D4B, LETM2, IGFBP4, WAPL, CAPSL, REXO1, EHF, FAP, IMP4, FOXE1, TRPV6, SOWAHC, IQCE, TAL1, TBXT, NFATC3, CAB39, FNBP1L, RNF19B, DNAH11, ZNF268, POU6F2, SHROOM4, ATP11A, HACL1, DNAAF9, ZNF232, TOGARAM1, ZAN, AADACL3, HCK, TLE2, SLC22A14, TRMU, SORT1, ST6GALNAC3, DTYMK, KIF18A, CCDC88B, SRD5A1, SPEF2, BCL2A1, GLTP, RHPN2, SLC16A7, RNF151, USP31, MDGA1, OR10G4, AKAP11, LGALS3, CRYBG3, TLE6, KNG1, HAGH, RAD52, LTK, OSBPL7, PAICS, TRANK1, KARS1, SDR16C5, RHNO1, ADAMTS13, MUC17, SAXO2, CGNL1, DHX57, ZNF433, LTBP4, FREM2, ALDOA, SCN1A, LILRA2, ANKRD36C, ART1, GEMIN8, NAP1L3, CLDN11, SCYL2, ZSWIM5, MYB, ACACA, ATP8A1, DYM, CDC14B, SEC31B, BEND2, AK7, BCAM, CRB2, TCEAL2, CPLANE1, SAXO6, ZNF439, UTP20, NUP214, RELCH, ZKSCAN2, MYO1A, NAV2, KRT10, CLCNKA, NHSL2, CES1, ARHGAP18, YTHDC2, MAP1B, HEATR6, HIVEP3, ZNF628, PHKG2, PLEKHM1, EP400, FGF5, CAD, XRN1, ABCC5, OVOL3, ADGRL2, SKIDA1, THAP5, DPYSL5, ZFHX4, INSC, MEGF8, SPTBN2, ARL1, PDLIM5, IRF6, OR10A3, SYMPK, ARHGAP42, TRIM71, ELMO3, MYLK3, FAM184A
